Source: Rummagene, which extracts columns of genes from supplementary tables. Genes are given as human symbols even where the study used another organism, and not in the table's order.

Genes (5): HDAC4, HDAC8, HDAC11, HDAC3, HDAC6
Column: fphar-13-760308.nxml--Target
Caption: of class I, II, IV classes of HDACs in the pathogenesis of renal fibrosis (**Table 2**)  Effect of HDAC inhibitors or gene deletion on renal fibrosisClass I/II HDACsClass I HDACsHDAC3HDAC8HDAC4HDAC6HDAC11

Paper: PMC9086452
